Paper: PMC11317610 (part 3 of 3)
Gene lists read by software from the paper's tables and supplementary files (Rummagene). Names were converted to human gene symbols, whatever the organism studied; row order is not kept.

Column: pnas.2404146121.sd06.xlsx-Sheet1-symbol; pnas.2404146121.sd06.xlsx-Sheet1-symbol_1
Genes (892): SEMA6A, ACAN, GNG7, OSR1, PDLIM5, QPRT, TRIB2, SERINC5, HHIP, RASEF, CARD16, ASIC3, ADAMTS6, SLC7A5, MARK1, KLHL3, E2F1, MFAP2, ENPP1, BCL2, CHSY3, LY75, ALPL, SH2D5, FLG, FAM91A1, ITPR3, KLF7, GPC4, HEG1, BAMBI, ADAM12, IQGAP3, SHROOM3, ANXA1, PGM1, SCHIP1, MTURN, SERPINB2, NTM, LOX, KBTBD8, RTN4, SYNC, TES, PHKG1, TMEM47, GUCY1B1, NPC1, UNC5B, ESPNL, RECQL, CNN1, ZNF469, ZFPM2, RELT, GCNT2, PDE9A, PSMD2, CHAC1, LRRC8A, FIBIN, SPHK1, CDK17, PIK3CD, RP2, CTPS1, BMP8A, WDR27, FPR1, KRTAP1-1, ERFE, PLD5, MTARC2, RAB3B, KCNB1, APLN, PGF, ITGB1, SOCS2, ZNF697, NCR3LG1, THBD, NRIP1, CDH2, PLXNA4, PLIN4, IBSP, HAS1, SLC40A1, RASL10B, THSD4, STAC2, PHKA1, SNCAIP, FHOD3, STX12, LBX2, MACIR, ANKRD13A, RAPGEF2, EPHB2, TNS3, ISM1, SERTAD4, PLCL1, ITGA6, ACSM5, OPRL1, SPOCK3, GALNT16, TDO2, IL3RA, DACT1, MSRB3, SETBP1, SACS, INHBE, CDH6, CTSC, FIGNL1, CNNM4, ZNF365, TMEM178A, CDR2L, DLK1, DTWD2, MAF, CFAP54, PTH1R, ARMH1, ADAMTS17, ZNF296, PPP2R5B, HRH2, SLC25A35, S1PR3, TCEA3, LGR6, APOL4, COL21A1, GLIPR1, EIF4EBP3, PTPRN2, NQO1, SHCBP1, NTN4, ARL4C, DLX3, SMIM1, CAMK1D, GBP1, LIMD2, SHB, GFAP, SLC44A3, IRAK2, GINS2, PLEKHA6, FOSL1, PSD4, DUSP5, SAMD4A, LRRC8C, ZDHHC2, SMAD6, HACD1, PLAU, SMS, SAMD11, SLC1A4, LNX1, ADA, ACVRL1, YARS1, LRRTM2, IL21R, VMO1, SEMA6D, PRIM2, ATP13A2, FJX1, RTP4, IRF2, LMAN1, PRKN, STRIP2, VLDLR, IL15RA, BMF, BGLAP, CLHC1, FOXQ1, LRRFIP1, KAZN, SYNJ2, RTKN2, FAM219A, ST8SIA4, GAS1, ARHGAP4, FOXD1, DNAJB4, PSMA1, DPYSL3, SDC4, FAM117A, ALDOC, MAPK10, BCAT1, PLEKHA3, BAALC, PTCHD1, DHRS3, UBA7, ELOVL3, MEGF10, PECAM1, LSM11, CHRNB1, CHPF, RGN, MXD1, ITGA2, SMURF2, ETV5, ETV7, KIF23, CNGA3, SLC6A17, BEX1, WNT7B, MAN2A1, C6orf141, DBNDD1, JAK3, ENPP2, NPTXR, HAS2, PBK, HR, TINAGL1, STEAP4, GDNF, SSTR2, MAMLD1, CHST1, CAMK2N2, IL1A, OSBPL6, ADAM19, RGMB, DRAXIN, WARS1, NOXA1, PKD2, MELK, ROR2, CD4, INAFM2, B3GNT5, CCNE2, SMIM3, BMPR1B, KRT18, S100A2, COL27A1, CKAP2L, GRB10, ANKRD33, IL11, NFATC2, HVCN1, HSPB8, PFKP, SELENBP1, KLHL41, COL9A2, CDC42EP2, RGS3, CLN8, SPON1, ZBTB10, MYBPH, TRIB3, PPFIA4, SLC16A2, CCDC102B, TRPC3, APBB1IP, KRTAP1-5, MPP4, DIAPH3, DENND2A, CXCL16, DSP, ARSJ, HOXA10, CRYGS, BATF2, SEPTIN6, HDAC9, F3, GASK1B, DAPK1, HSPA13, SLC1A1, NRG1, MINAR1, B4GALNT1, AP1AR, MICAL2, RTN4RL1, BMAL2, CTRL, KRT34, RCAN1, GSTM2, TSLP, C7, MCM10, UCHL1, IFITM3, RBBP8, WFDC3, FAM78A, KIF14, STAR, BMPER, ARSI, RUNX2, GJB2, EMCN, AJAP1, ATP8B4, USP31, PAPPA2, LHFPL2, ITGA9, CACNA1G, BCAR3, TSPAN11, SERHL2, RNF128, PTGFR, HAAO, RAB3IP, PRSS23, TICRR, SELENOP, MMP14, KRTAP2-3, SMYD3, NTRK1, TLCD2, MREG, FSTL1, CLCA2, CTHRC1, ENOX2, GOLM2, CDCA7, SMIM10L2B, GPR39, WWC3, SLC27A3, PLEKHS1, NIPA1, CPXM2, SKIL, HOXA6, TTLL7, SLC22A23, EPDR1, ARL4A, NOTCH2, GALNT12, AKR1C1, RHOH, IL19, CNNM3, TVP23A, SCIN, CPXM1, PTPRQ, MFSD6, C6orf132, ME3, NLGN3, DUSP3, SUSD2, MMP16, CCZ1B, RNF175, ITGA5, PVR, CLCN5, CLTCL1, FXYD2, EFNB2, FAT4, ANKRD35, CAVIN4, KLHL2, MYBL1, STXBP6, SPAG8, KLHL4, FRMPD4, CDC45, ATP13A3, CRISPLD2, PLEKHA1, CLDN23, CYP2D7, C19orf38, PNP, ABCA13, SLC29A2, RHOB, CASP1, PLPP4, WSB2, MTHFD2, APOL3, GXYLT1, SELENOI, CRTAM, LHFPL6, CDCP1, PGM2L1, HHIPL2, EML1, ME2, F2RL1, DRD1, SGK1, PHLDA2, AKR1C2, TMEM229B, ADAMTS13, SACK1G, INSC, PSAT1, GLIS2, LGR4, MCHR1, LURAP1L, BATF, DTL, GXYLT2, KCNJ12, SYT14, IL10, MLXIP, TSPAN9, MCFD2, CHADL, REEP6, CRISPLD1, PRSS35, NRXN3, SLC38A1, FDXR, FAM20A, NTRK2, TPRG1, RAB26, BEND7, LOXL2, SPRY1, IFITM1, CD86, AKAP12, HBEGF, SVEP1, NCAPG, PXDN, SETD7, CROCC2, PHOSPHO1, CDCA5, ZGLP1, ZFP36, S1PR1, ADAMTS14, ZFP36L2, RPS6KA6, APOC1, FZD6, NAV2, CCN1, SH3GL3, LIPC, CYSLTR2, EYA1, DBNDD2, RAB31, USP53, BACH1, ABAT, PLPPR3, CHMP2B, POLQ, FHAD1, TAMALIN, CALU, EPHB6, INHBA, BICD1, CREB5, SLC30A10, ITK, SLC7A14, PYCARD, NSD2, TMEM120B, IFITM2, CLSTN2, NYNRIN, ZNF367, FGFR3, RASL11A, FBN1, FAM222A, NRN1, MAP2K6, AP1S3, SOCS3, INSRR, TAS1R1, CLMP, LRP8, TGM2, DHX58, COQ8A, GPR137C, ORC1, GRID1, GGT5, SKA1, AKR1C3, IRF6, CMKLR1, RYBP, ELFN1, PACC1, SCN4B, VEGFC, E2F2, MTFP1, BAG2, CHRNE, SERPINA5, GCNT3, FZD5, TSPAN15, SMIM10L2A, CENPU, SLC22A3, EEPD1, GABRR2, MAP3K5, CLIP1, STAT5A, FHIP1A, SLC19A2, EPHB1, TREM2, CD55, LZTS3, TRIM14, MLLT11, PLXDC1, DCBLD2, PDE1A, LRP1B, CDC25A, DUSP16, DGKI, NT5DC3, DAAM1, TSPAN32, MMP3, DDIT4L, CLSPN, GRK5, ALDH3A2, GDAP2, ARHGAP20, UBR7, ST6GAL1, CAMK1G, INA, DLX6, KRT19, RAPH1, IGDCC4, TSPAN13, ODC1, GLDN, DLG1, SEPTIN3, NKD2, EMID1, CEBPA, NXPH2, TMEM51, ATP2A2, PDE3B, PIM1, TNFRSF14, SLC2A9, GJD3, GALNT17, SLC2A12, CCL26, ACER2, CCN2, HSBP1L1, ABHD14A-ACY1, CLIC4, GLIS3, RAB23, BTN3A1, TMEM87A, DDO, CCKAR, SLC4A7, CPA4, SOX17, CDH5, GALNT6, PLAUR, SCG2, TRIM22, NLGN4X, GAB2, GPRASP1, KCNG1, LTBP1, SUPT3H, SIRPA, BNC1, APBB2, CDH4, FES, KATNAL2, RAD51, GCHFR, POSTN, ISYNA1, FAR2, NPAS1, ADM2, SLC38A3, TMEM132D, APOBEC3G, FAM124A, KCND1, FOXF2, CALD1, TMEM217, RASSF2, YWHAH, S100B, TLE6, TMC7, VSTM4, TPX2, TAGLN, MAOA, UBAC2, LSP1, DUSP8, AXL, ALDH3A1, CD274, IGF2, MAFF, MYRF, MMP15, FGF16, EDN1, MSS51, PERP, BACH2, SPIRE1, PLCL2, MSANTD3-TMEFF1, IFIT2, PLAAT4, TNFRSF12A, MEST, TMEM43, CBR3, ANKRD24, MAOB, ROS1, TP63, CTH, GRB14, FCMR, HAPLN3, CCN4, PAPLN, TBX4, SH2D3C, DOP1B, KIRREL3, RTL5, ZNF281, SEMA7A, TMEM233, CACNA2D3, CELF2, TNFSF13B, KIF5B, HMOX1, RNF149, SYT11, C16orf54, PSD3, STAT4, NIBAN1, ZNF436, CD24, ZC3H11B, QPCT, ACLY, TMT1A, STK38L, SLC25A19, TRIO, FLI1, ASNS, PDXP, CRACD, HOMER1, ELL3, DLX5, DAPK2, MYBL2, GPRC5A, HERC5, KRT17, FAT3, FAM111B, MYH9, ITPRIPL1, MYCBPAP, PDCD1LG2, CALB2, CAV2, ENTPD7, ADSS1, ACSF2, DESI2, NCEH1, FOLR3, ANGPT1, SLC35D1, CTSS, SEPTIN4, ADGRG1, TTC34, ROM1, DAXX, RILP, XYLT1, SERPINI1, GPR88, HOXA11, DENND2D, CLDN4, DDB2, TMEM204, EFR3A, IGFBPL1, DKK1, ANXA2R, GALNT15, NEFM, MAFB, SARDH, METRNL, SPSB1, ADAMTS16, MICALL1, GFPT2, A2M, CCIN, ORC6, OXTR, HS3ST3A1, GSTM5, TPM1, ARID5A, GARS1, APOE, TPPP, PLPP1, VCAM1, CRY1, NRIP2, RGMA, RAB39B, SYNPO2, LPXN, TMEM130, TFRC, GIMAP2, SERPINE1, ALDH1B1, RAB32, PYGM, XPOT, NTSR1, ALX4, IL11RA, DNAJC22, GALNT10, EPHX1, ZBTB21, RBPMS2, ABHD2, KLF2, NEK10, TNNT3, CMBL, IL7, SFRP2, GSTM4, NCAPH, RGS4, MYO5B, CUBN, CCBE1, B3GLCT, CDR2, ZC3H12D, NPW, CX3CL1, MLC1, CD101, PLPP3, CDC6, MET, SIX2, ERCC6L, LGI4, POGLUT2, ANGPT2, MAMDC2, BAHCC1, NHSL3, RAB20, ESYT2, KHDRBS3, THRB, DRD2, MEDAG, ALDH2, CYP26B1, AVEN, MPP2, NEK7, GBP4, MARCHF4, ANKRD1, MYC, GATA6, SP7, FAM43A, AMIGO2, CNN3, KCNK15, CSDC2, VAMP1, IKZF2, CEBPG, GUCY1A2, TTYH2, ZNF185, IGFBP3, SEMA3C, RNASET2, FRMD5, FILIP1L, ITGB2, SLC7A1, INPP5D
